Paper: PMC7350029
Gene lists read by software from the paper's tables and supplementary files (Rummagene). Names were converted to human gene symbols, whatever the organism studied; row order is not kept.

Column: ijms-21-04514.nxml--Unnamed_0
Caption: two cell cycle-related genes, CDKN1A and cyclin G2, were increased in SGPL1-downregulated HCT116 cells (**Table 2**)  List of mRNA selected by cDNA array analysis in SGPL1-downregulated cellsSDR16C5SEC61BSERPINB9SERPINE1SGPL1SH3GL3SHROOM3SLC19A2SRPRST14STAU1STX8TAB3TAF5LTBL1XTCEAL2TEX264TFRCTGFATGM2THBS1THNSL2TIMM8ATJP1TMEM117TMEM64TMTC3TNFSF13BTNRC6ATRIB2TSNAXTXNDC5UBE2D3UNC119BUSP12USP2USP41VOPP1VPS8WDR37
Genes (27): ACVR2B AJUBA AMOTL2 APAF1 ATF6 AXL CASP7 CCN1 CCN2 CLIP3 EHHADH EPHA2 ETS1 F3 HHAT KAT2B KCTD11 M6PR MAP3K1 MAP3K14 MAP4K4 MAPKAPK2 NRAS NUMB PDLIM2 PLCG1 PPM1F

Column: ijms-21-04514.nxml--Transcriptome_Analysis_siRNA_of_hnRNP_H1_Scramble_1
Genes (27): PPP2R3A PPP2R5D PPP3CC PRKAG1 PTK2 RAP1A RARG RASSF3 RASSF6 RIT1 RPS6KB1 SAV1 SENP2 SERPINE1 SGPL1 SMPD1 SMURF2 SRF SSH2 SYN2 TBK1 TEAD4 TRAF5 UNC13D YAP1 YES1 ZMYND15

Column: ijms-21-04514.nxml--Gene_Symbol
Genes (37): ABCD3 ABI2 ADAM29 ADAMTS17 AMMECR1 ANO6 AP1S3 BHLHA9 BIRC3 C1QTNF3 C1orf159 CACNA2D3 CBX6 CCNG2 CD151 CD180 CDKN1A CFB CHST3 CLASP2 CLDN1 CPNE9 CRLF1 CYB5R3 CYP2S1 DCAKD DCLK1 DEFB131A DHRS13 DNAJC19 DNM3 DOCK7 DR1 DUSP18 EGR1 EPN3 ERG28

Column: ijms-21-04514.nxml--Gene_Symbol_1
Genes (39): CYRIB ERO1B F8A3 FAM117B FAS FBXL13 FEM1C FGF19 FOXM1 FYCO1 GABRA1 GABRQ GBF1 GMNN GPR183 GRAMD4 H1-5 H2AC15 HDAC9 HGD HOXA7 IFNGR2 IQCK ITPK1 JAK2 JUN KCNAB3 KCNK13 KIR2DL4 KLF6 KLF7 KPNA1 LAMTOR3 LIMA1 LMLN LRP12 LRRIQ3 MCRIP2 TAMALIN

Column: ijms-21-04514.nxml--Gene_Symbol_2
Genes (40): LSM12 LYN MAZ MED22 MED28 MFAP3L MRS2 MTA1 MYEOV MYO6 MYO9B NACC2 NCOA7 NFIX NLRP14 NMRK1 NR4A2 PABPC4L PANK1 PARP8 PGAP1 PGM1 PKP4 PLAGL2 PNRC1 POGK POLR2A PON3 PPIE PPP1R2 PRC1 PRKAR1A PTGFRN RAB11FIP1 RAB30 RAC2 RAD21 RGS22 RHOB S100A5

Column: ijms-21-04514.nxml--Gene_Symbol_3
Genes (39): SDR16C5 SEC61B SERPINB9 SERPINE1 SGPL1 SH3GL3 SHROOM3 SLC19A2 SRPRA ST14 STAU1 STX8 TAB3 TAF5L TBL1X TCEAL2 TEX264 TFRC TGFA TGM2 THBS1 THNSL2 TIMM8A TJP1 TMEM117 TMEM64 TMTC3 TNFSF13B TNRC6A TRIB2 TSNAX TXNDC5 UBE2D3 UNC119B USP12 USP2 VOPP1 VPS8 WDR37
